Paper: PMC8172604
Source: Rummagene, which extracts columns of genes from supplementary tables. Genes are given as human symbols even where the study used another organism, and not in the table's order.

Column: Table_5.XLSX-GO_BB_F_vs_BB_L-Unnamed_7
Caption: steroid hormone biosynthesis, dopaminergic synapse, estrogen, cAMP, and MAPK signaling pathways (Figure 3C and **Supplementary Table 5**)  Target genes of DEL GO and KEGG enrichment analysis  Click here for additional data file
Genes (5): KLHDC8B CLMN KCNE1 NAPB CD59

Column: Table_5.XLSX-GO_BB_F_vs_WW_F-Unnamed_7
Genes (7): COQ2 IGF2 EEF1D ABCE1 DMXL2 CHMP4C TTLL7

Column: Table_5.XLSX-KEGG_BB_F_vs_WW_F-Unnamed_6
Genes (10): GSDMD COXFA4 IGF2 CHMP4C TH COQ2 SARS2 RPL38 MAFB CDH5

Column: Table_4.XLSX-KEGG_BB_F_vs_BB_L-Unnamed_6
Caption: were related to follicular–luteal transition, including gonadotropin secretion, circadian rhythm, and hormone metabolic process (**Supplementary Table 4**)  DEG GO and KEGG enrichment analysis  Click here for additional data file
Genes (16): PRKCH CHRM5 LMO7 PRL PLCH2 LRP2 HDC FKBP5 NR5A2 SLC1A7 ACOT12 CASQ2 MGAT5B CASR KITLG SV2B

Column: Table_4.XLSX-KEGG_BB_F_vs_WW_F-Unnamed_6
Genes (17): ZBTB16 FKBP5 GLI1 CD19 CFB HPGDS BTC CASQ2 COL28A1 PRKCH DIO2 KITLG PDK4 NR4A1 RPE65 TCF7L2 IL20RA

Column: Table_2.XLSX-BB_F_vs_BB_L-Unnamed_12
Caption: downregulated, and 11 mRNAs upregulated and 42 downregulated in the BB_F (Figures 2A,E and **Supplementary Table 2**)  The results of differentially expressed mRNAs  Click here for additional data file
Genes (52): HDC MCEMP1 FKBP5 SV2B SLC1A7 CHRM5 ANGPTL5 SYT7 CBLN2 ZIC1 PRKCH NEUROD4 LMO7 IL31RA ACOT12 GRID2IP ESRP1 ZMAT4 POU1F1 NPSR1 CASQ2 PRMT8 MYPN PCOLCE2 SHOX2 DIRAS2 ABRA SLITRK6 NEXN PLEKHD1 PLCH2 TRMT9B CASR LHX9 KITLG CRABP1 LRP2 MALRD1 NR5A2 CDCA7 SPTSSB ABHD12B PDZK1 PROKR2 SAMSN1 MGAT5B NEURL1B ZIC4 MCUB CHRNA2 SHROOM3 PRL

Column: Table_2.XLSX-BB_F_vs_WW_F-Unnamed_12
Genes (29): COL28A1 NR4A1 IL20RA PRKCH DIO2 ZBTB16 CALCA CSTL1 TCF7L2 SHOX2 HPGDS SOX13 PNMA8A CD19 NAP1L2 ABRA CD93 ARRDC2 BTC GLI1 PDK4 FKBP5 GRID2IP CHRNA2 RPE65 CFB TAGLN CYTIP CASQ2

Column: Table_2.XLSX-BB_L_vs_WW_L-Unnamed_12
Genes (8): NPSR1 KCNJ5 SDR16C5 SAMSN1 HCRT CRABP1 HDC CDCA7

Column: Table_6.XLSX-BB_F_vs_BB_L-Unnamed_6
Caption: of LINC-676, WNT3-AS, MSTRG.11548, and LOC105603231, respectively, acting through sequence complementarity (Figure 4A and **Supplementary Table 6**)  The lncRNA-mRNA network  Click here for additional data file
Genes (37): IHO1 RCE1 ENTPD2 TNPO1 MYEF2 WNT9B SYNE3 B3GALT6 CD59 SGSM1 RPL38 DDX47 COXFA4 USP19 IRX6 NAPB TTYH2 IL31RA LAMB2 CLMN OAT CTXN2 CLMP BAG5 KCNE1 SMDT1 KLHDC8B DRD2 FERMT2 LHX1 CSTL1 SMIM11 FCHO2 NDUFA6 HSPA8 LRFN4 GZF1

Column: Table_6.XLSX-BB_F_vs_WW_F-Unnamed_6
Genes (33): MFAP4 ZDHHC14 RPL38 TTYH2 TH ABCE1 EEF1D GSDMD CHMP4C COQ2 TUBA3E COG6 MPND FERMT2 GFUS COXFA4 TIGD5 IPO4 ARHGEF7 CDH5 SARS2 MROH6 CHD9 RLIM ADGRL1 PYCR3 DMXL2 IGLON5 TTLL7 CSTB MAFB FAM131C IGF2
